Paper: PMC6391512
Gene lists read by software from the paper's tables and supplementary files (Rummagene). Names were converted to human gene symbols, whatever the organism studied; row order is not kept.

Column: fimmu-10-00261.nxml--Gene_name
Caption: 9.5E-05, LGALS9 (Adjusted P = 0.001) and CD27 (Adjusted P = 0.005) (Figure 1; **Table 3**)  Significant aberrantly expressed genes in the RRA analysis of 19 array datasetsCD160CD58CD244LGALS9CD27
Genes (5): CD160, CD244, CD27, CD58, LGALS9
